Source: Rummagene, which extracts columns of genes from supplementary tables. Genes are given as human symbols even where the study used another organism, and not in the table's order.

Genes (1752): PARP1 CDC40 PDIA4 STX6 CYFIP1 TIMM23 WDR33 ERBIN CSTF1 NR3C1 POLR2I PLD3 DCD RBM15 NOLC1 PSMC2 NHP2 CPM PSMC1 MSI2 PRPS1L1 MDH2 AFG3L2 AP2S1 RPS3 PRPF31 CTSD HNRNPAB PSMD8 CAP1 ALDH1A1 TMED9 DDX21 UTP3 CHERP TNFSF9 RBBP4 ARID1A ARPC5 SRSF7 QPCT TRIM25 CCAR2 SSBP1 SLC25A13 ARF1 SLC7A11 DDX54 CPSF3 GPRC5C TBC1D15 GBF1 CBX5 GRSF1 EHMT2 RPS8 NSMCE4A EXOC5 QKI ATAD2 RAC1 GPRC5B FBLL1 TCP1 GNAI1 SDF4 TNFRSF10B MED4 DDX47 SRPK1 INCENP RAB11A TGM3 SSR4 PWP1 HMGA2 SAP18 ARHGDIA BOP1 BIRC2 EIF3CL ARPC4 FAF2 LRP10 PPM1B SF3A2 SNX27 SUMO1 MKI67 COPB1 BAG6 CSTF2 TNFAIP2 TWF2 EXOSC10 SLC25A3 CTTN NEXN GNA11 GOLGA2 RAD50 ATP5PO H2AC14 PNPT1 COL14A1 GAPDH TIMCC PPIB FBL PLEKHG3 DYNC1H1 CCNK KRI1 INA PSMA1 FTSJ3 WRNIP1 EFTUD2 WDR43 CYLD PSMA3 SNRPC MARK2 GNG12 HSPBP1 ACTL6A POLR1A S100A13 ASPH EIF4A3 MMS19 NOL6 SNRNP70 DDX46 CCDC88A MYH9 POLR2E CPSF4 IGF2BP1 THOC6 CBX3 PARP12 RAC2 ESF1 TRIM28 NRP2 FMR1 DNAJB12 RPL35 TRMT1L IMP3 NOL7 UBE2I EIF4E CAVIN1 CRNKL1 PDLIM1 SF3B5 CTNNB1 MBNL1 NCOA5 DNAJA1 PRKRA CACTIN BLMH PSMB3 RRS1 SLC25A11 HNRNPU SPATA2 PHF5A PDIA6 NXF1 PSMA6 ABI1 DDX56 PSMD5 SFN RPL27A SQSTM1 EIF3C HDGF POLD1 NDUFA10 FAU IVNS1ABP SRRM2 GNB2 CAVIN2 NAMPT OGT RBM42 TSLIG3A NOL9 CHAMP1 TAB3 RRP1 FAM120A DDB1 LIMA1 PCM1 UTP4 ITGB4 TPI1 YWHAH SCYL2 DDX23 RP2 CENPV FLOT2 NUCLEOLIN DSG1 PPIG VAPB EEF1E1 MAK16 SLU7 PLCD3 YY1 AIMP2 SLC25A10 PRP4K PRKCSH RNH1 RPL18A TIAL1 SLAIN2 NOP2 RPS13 RPS28 POP7 RPL17 TNF TKT CAPN2 PHF6 CCDC9 PLD1 YTHDF2 TMED10 S100A10 PRDX5 KLC2 MCM4 PARK7 IPO9 HDAC1 ITM2C PRDX6 TAX1BP1 RPF2 IGF2BP3 MRPL15 ATP6V1B2 ZC3HAV1 TAGLN2 PRDX1 DCAF13 CEBPZ STT3B RNF2 PTS PPP1R9B CLU UTP25 HNRNPA1L2 LLPH PABPN1 GANAB MRPS28 BAG2 BYSL EMD HSD17B12 RRAS2 SMC4 MORC1 TECR HMGB1 KTN1 POLR1F LAMC1 PRPF3 NCAPH NCOR2 RPS15A PHF14 HUWE1 RIOK1 PSMA4 TMOD3 SNW1 LBR PRMT1 ANAPC1 RBM10 APOBEC3B RPLP1 RPS14 RALA DNAJA3 CFL2 RTRAF HACD3 PUM3 SNRNP27 HTRA2 SUB1 RUVBL1 BIRC3 RBM27 NUP50 TRIP11 ITCH CKAP5 SGPL1 TMOD2 DDX31 TAF12 MCU NUP85 SFSWAP LSM8 MARCKS TBL2 H1-0 PRDX3 TMCO1 ZC3H14 EXOSC7 ERLIN1 EIF2AK2 OPTN MYOF RCC1 SKIC8 STK38L POLDIP2 TCOF1 GPC1 RBPMS MYO18A AHNAK2 TXNL4A H3-4 STRBP RPS17 JAK1 RPS4X EPB41L1 CLTB DNAJC7 SF3B1 SLC20A1 DHX9 ZNF185 DCTN1 CHLSN GEMIN2 NKRF MAPRE1 MGA MPHOSPH10 RFC2 CA12 GTF3C5 WDR18 FARSA HSPA5 TXNL1 TRAF6 EXOSC3 ANKFY1 MRPS18B TSR1 STAT3 PPIA CCNY WDR12 SRP9 GTF3C3 ZNF787 CTR9 GPRC5A EEF1B2 ANXA2 MYO1E RPL18 UQCRC1 KIF5B GGCT GFPT1 FGF2 CYCS USP36 DYNC1I2 ITGB1 SPTLC1 RPS9 NUP205 BMS1 CAVIN3 DLAT ERICH5 WBP11 DST UQCRB TRAF2 FXR1 NUP155 TUBB PSMD7 ATP2B1 CD55 KCTD17 RFC4 COPG1 NUP160 PHRF1 USP9X GDI2 MLPH ATP6V1F WDR82 OSMR SCAF1 SNRPB2 S100A16 RTN4RL2 RBM19 SYNCRIP SACK1H SUGP2 ARL6IP4 SMARCA5 CDK1 WARS1 ZNF638 ATP5F1C PRPF8 SPECC1L MFGE8 CCT8 STAU1 IMP4 PHGDH IWS1 RAB6A MCRIP1 ANXA1 ZMAT2 RPS26 ARCN1 HNF1B SSH1 DDX6 HDX IMMT FLNB DSTN NRF1 AKAP8 NOP56 KARS1 RPL36A CSE1L LACTB NPM3 AXL GNB1 ACLY NUP54 EXOSC9 STEEP1 SLC27A2 SNRNP40 VARS1 HSPD1 NOL11 TMSB4X MYO1C RBBP6 GATAD2B TRIP13 C12orf43 SCD RBM25 PDCD6IP SF3A1 TPM3 POLR2A MKRN2 RPS16 MRTO4 AIFM1 FLNA ATP6V1G1 MVP HPRT1 ABI2 SEC61A1 BAIAP2L1 AGRN PELP1 SCRIB TCEAL4 GNL3L MIA2 POP1 NDUFA9 PPAN PCBP2 DBN1 PRPF38A STAMBPL1 HSPA1B BUB3 RAE1 CHMP1A RPL8 RPS21 TSG101 LARS1 COA3 RBM14 GPKOW SERPINE1 ILF3 SRSF2 FMNL2 AGR2 CORO1B TNFAIP3 DLG1 CAD PLS1 TPM4 ELP1 H2AX FAM32A ODR4 PALM CWC25 HNRNPH3 PSMB2 LAMA5 SDCBP SART1 EEF1G CAAP1 PDIA3 DLG5 H2AC12 BRIX1 ERGIC3 SLC25A1 DAB2 LMAN1 SMARCE1 SPATS2 RNF213 SCAF11 RNF19A NCOA4 SEH1L HTATSF1 ATP6V1E1 PIP RNF40 DHX36 SMARCC1 HNRNPA3 HMOX1 LRP12 JUP PSMB4 LSM7 RAD23B PPP1CA MRPS27 TPP2 SNRPF DNAJB6 E2F7 CASK HNRNPF RPL7L1 UTP14A PSMD12 CAPRIN1 TFAM LGALS3 CDSN KHDRBS1 NUP58 LDHB XRN2 MAP3K7 MYEF2 LMNA AQR SNRPD3 ATP6V1A NUP35 XRCC5 MTX2 COX6B1 PFKFB3 PALS1 PFN2 YWHAG CSTF2T RPL30 COPA TAB2 CGN SMU1 CSTF3 PHB2 RMP64 SPECC1 AP1M1 CD2BP2 GNL3 SRPK2 AP2M1 FSCN1 LRRFIP1 STK38 CSNK2A2 FLII LDHA SREK1 WNK1 MYL9 UBP1 YWHAE AP1G1 TFRC RPP25L EIF3G SMARCA2 SUPT5H ERGIC1 NOP10 GART WDR77 CAV1 TRAF1 LSM4 CPT1A KIAA1671 WDR74 KPRP CLIC1 DENND1A PRPF6 HNRNPR SRSF10 SLC7A5 USP39 SLC12A2 PATL1 PDHA1 VIRMA MYRF TRAF3 CRYZ NCKAP1 PRPSAP2 KPNA2 CIT EIF3H CLTC PAWR FCGBP RBMS2 TEX10 TAB1 VAPA HSPA4 ARGLU1 MRPS23 ATP6V0A1 GNAS NOP53 PRDX2 BCAS2 GULP1 NOB1 SNU13 SF3B2 MTHFD2 NTRK3 H1-10 LAMTOR1 EIF4H DCTN2 ZNF207 MCM7 SMC1A CNP RACGAP1 TGM2 TASOR BANF1 PARP4 FAR1 ALDH3A1 DYNC1LI2 AP3B1 OXA1L IFNGR1 SSR1 LUC7L2 WWP2 EPHA2 NIFK YLPM1 GEMIN5 POLR2H DECR1 PES1 GCN1 ZCCHC8 YES1 PKM MYL6B KNOP1 IGF2R USP9Y LAMB1 NAP1L1 CHTOP DEK MYL6 RPL12 FAT1 PSMD11 MAGT1 G6PD H2AJ EIF3F PCBP1 TOMM40 SF3B3 NUP98 CHCHD3 SBSN PAF1 NUP107 UPF1 EIF5B GTF3C2 RPS11 ZC3H18 MPHOSPH6 RPL10 DNTTIP2 SPIN1 STAT1 PDE8A UNC45A YBX3 NUP43 ARPC5L ACTR2 MYH14 DSC1 HADHB SUPT4H1 GLG1 RO60 CDC27 PSMB1 HDAC2 PPP6R3 IPO7 RBM34 ADRM1 COPB2 REPS1 TPM1 CDC5L DDX27 RNF31 BMP2K ITGAV SPINDOC SRSF11 CACNA2D1 CTNND1 UCHL5 PLRG1 RBMS1 RPLP0 RPP40 SRC LMNB2 COL18A1 FBRSL1 RPL4 RPL6 FASN VTI1B RPS2 PURA XTBD1 PSMB5 DYNLRB2 U2SURP AAAS IGF2BP2 POLR2B VCL YTHDC2 SERBP1 SQOR RBM45 NOC3L GOLGA3 FADS2 HSPA8 CCDC12 SRRM1 LYZ AP2B1 PLXNB2 EEF1D WDR1 IQGAP1 WDR55 ATF1 MRPS22 CSNK2A1 DAP3 HNRNPUL2 CCT4 UTP18 PIH1D1 YWHAQ CAPNS1 RNF19B SYNPO MATR3 PAIP1 EZR DNAJC13 KIF11 PSMC4 CAND1 REXO4 SLTM CDC42BPB COX5A MRPS17 S100A11 MYL12B PFKP YWHAZ RPS7 FABP5 RPS3A PSMA5 G3BP2 MYCBP PPIH MTREX GTF2I MTCL1 H2AC20 ABCG2 ATP2A2 RBBP5 AKR1B1 PSMB7 PA2G4 SLIRP DDX5 NVL SND1 CACYBP LARP7 ANP32A EIF5A2 WDR3 ILF2 MOV10 RPRD1B POLR2C DOCK7 COTL1 NCBP1 ARF4 RPS6 DAPK3 TFCP2 RPL19 C11orf98 ZYX PRPS2 MTDH PGD GOLGB1 RPL26 NOC2L HSPH1 LRRC59 MYL12A KCTD2 RPS29 RANBP2 PAXBP1 MCM3 EIF3K XPO1 CALR AP2A2 BICC1 ELAVL1 PABPC4 NQO1 PTBP1 SF3B6 LARP4 ATXN2 QPCTL DDX18 RBM8A PRPF40A U2AF1 GLIPR2 RBCK1 MLF2 PRDX4 MYO1D CDKN2AIP IARS1 BMPR2 TIMM50 EIF5AL1 PSMD3 SEC13 EIF5A RAB6B NFAT5 ATP5PD COPZ1 RPL10A CASP14 P4HB FUBP1 WDR46 EXOSC2 SENP3 PPP1R18 NDUFA13 RTCB SRSF4 ACSL3 MRPS34 C1orf35 RALY CHMP4B NSMCE2 SLC25A22 GALK1 SAFB2 GTPBP4 RSF1 NAP1L4 ESYT2 RPS15 ATXN2L RPF1 EIF6 RBM12B RPN1 S100A8 CPSF6 LRRFIP2 MTPAP TJP1 CALCOCO1 ATP5MK CPSF2 COPE STOML2 PSMD2 SF3B4 PPP1R12A EXOSC5 MYO5C UBR5 PPM1G SEC16A CD109 MYO10 PDHB PRC1 LAMTOR5 NPM1 ENY2 KIF23 VCP SFPQ CMSS1 NOC4L ALDH3B1 CORO1C RBBP7 UTP6 RPS25 HSPA2 CSNK1A1 UBA1 PSMD4 SDC1 NLE1 TLN1 SRRT CSNK2B AKR1C3 TIMM44 CAST THRAP3 SON SERPINB12 CCDC86 VDAC2 NOP58 THOC5 COPRS PGAM1 NUFIP2 CENPP FKBP4 RPRD2 TOP2B RRP7A TCEAL2 RBM47 TRA2B LEMD2 RBM39 TNS3 RBM28 NUP133 GSR ABCC1 TUBA4A RPP38 CCT2 TGFBR2 RBMX GPATCH1 DDX1 PSMC5 GNG5 TFIP11 UACA LTF SLC25A18 RBFOX2 PRKDC CFL1 NUP188 CDK11A CD44 CCT6A SART3 TBL3 STOM PSMD13 MRPL9 EXOSC1 RPP30 RPS24 ITGA3 G3BP1 ABLIM1 EXOSC6 AZI2 ARG1 RBM5 PPP1R9A CBX1 CALCOCO2 LCN1 PDCD5 S100A7 EPS15 TMEM59 CCT3 SPAG5 XIRP1 NOL10 HSPB1 VIM DLST TBK1 GNAI3 SLC25A6 FCHO2 MAP1B EIF3D ERH PRKAR1A SVIL DIABLO RPLP2 PICALM TRIM21 EIF4A1 PPIL3 RANGAP1 GEMIN6 EBNA1BP2 BCAP31 ARF3 DDX20 DKC1 MOB2 RPL35A ALDH3A2 TENT4B S100A9 HBB DYNLL1 DYNLL2 LSM6 HEATR1 RPN2 GNB4 USP15 RPL23A ACOT9 RNPS1 AKAP12 CDK11B MAP7 HIP1R ENO1 NUP153 PDLIM5 USF2 AGK BASP1 WDR83 STAG2 TNFRSF1A TNIP1 RPL23 EIF2B4 ACTA1 SACK1G CLIP1 EIF2S1 ACTC1 TGM1 PGAM2 RRAS SSB IMPDH2 PARN NCAPD2 GTF3C1 ACTN1 SMC3 RBM3 HBD RPL3 USP7 PDLIM7 AATF NTPCR GPATCH4 RPL24 VDAC3 PSMC6 RPS18 MAP4 OTUB1 PSMC3 TAF4 ACADVL IKBIP UMPS BST1 ARPC1B PABPC3 CREB1 EMG1 VDAC1 NSF DYNLRB1 RPL38 ACTA2 CNOT1 AKR1B10 RPL28 MYO1B H2AC1 EFR3A OBI1 MELTF EPB41L2 LGALS8 PNO1 SF1 NUP214 RPL26L1 KPNB1 DNAJB11 CRIP2 RBMX2 TWF1 DPYSL2 CALML5 UTP15 MYBBP1A PEPD ARL1 SNAP23 PCNA TOP2A RPS12 HNRNPC DCAF1 PSPC1 RBX1 SURF6 FTH1 DDX52 RRP15 RAB35 TNPO1 AUP1 CDH1 SNRPD2 MTUS1 DDX51 GEMIN4 DDX3X GTF2F2 CSNK2A3 SETSIP WDR36 CHUK UBR4 NUP42 SAFB CDC42BPA MCM5 EPS15L1 SNRPG CSDE1 SPATS2L ZDHHC5 LGALS1 GRWD1 CAPZA1 U2AF2 CPEB4 HNRNPM RPS10 NACA ACACA PPP2R1A PKP4 MRE11 CAPZB DR1 CDH2 TCERG1 BTF3 GTF3C4 HMG20A TARDBP LARP4B ACAP2 HSP90AB1 GSTP1 GNAQ MRPL57 INF2 MRPL47 RCN2 CHD3 CIRBP ZC3H4 HP1BP3 KDM2A COXFA4 KIF2A RSRC1 DARS1 SNRPA1 APOD HNRNPLL NCAPG EIF2S3B RNF20 LGALS3BP HNRNPUL1 IK DNAJA2 ZFR PTGES3 HSPA9 CDC37 RPA3 CNTN1 HSPA1A STIP1 CYFIP2 TGFBI MYLK TMX1 DDX24 MPRIP EPN2 ATP5PB EEF1A1 DRG1 RBFOX1 MYO19 CSTA MAT2A HNRNPL API5 ELOC AHCY GNAI2 HNRNPA0 EED NOP16 AKR1C2 ANPEP USP10 ATRX SMARCC2 PUF60 SMC2 TANK DHX8 CLINT1 LTBP1 H1-5 NSA2 ATP5F1D MYH10 PABPC1 CCT5 PRPF4 PKP3 RNF149 GAK NCBP3 UTP20 RPA1 FAM120C GJA1 MSN RPL36 CTNNBL1 CSRP1 NDUFA5 RPA2 CAP2 XPOT ATP1A1 DLD LYN MACF1 AKR1D1 RUVBL2 RAN DHX30 COX5B XAB2 HDLBP HSP90B1 H2AC25 ABCC3 PSMA7 BAG3 PLEC IQGAP3 RRBP1 AURKB TUFM UQCRC2 HNRNPA2B1 SIPA1L3 MFAP1 STRAP GNL2 NKAP EIF2A HEXIM1 TRA2A SUPT6H ACTN4 ANKRD28 VPS35 AMD1 RPL32 LASP1 NOL8 AGO2 B2M MTHFD1 MYO6 FTL NGDN TPR PYM1 LARP1 STX10 DNAJC9 GPATCH8 NUDC AHNAK RBM17 SLC3A2 EIF3E EIF4G1 STT3A TERF2IP PSMD1 CNOT12 RPS5 ABT1 PRPS1 ABCC2 RBFOX3 LSM5 H2AC7 HNRNPDL VRK1 RPL13A SRPRB ZRANB2 CTPS1 EIF2S2 CHP1 ADAR HNRNPD RAB10 COX4I1 NUDT21 SNRPD1 WDR5 HNRNPH1 RPL7A SERPINB3 H2AZ2 PLEKHA6 SRP14 MAX RB1CC1 NT5E PLS3 IKBKE GRB2 IKBKG THOC1 RBM4 DHX35 PFKFB2 GNA13 RACK1 CPSF1 PPIL1 HNRNPH2 CEP55 LUC7L3 ST13 EIF3A EXOSC8 BMPR1A SRSF3 HADHA RSL1D1 APP IKBKB EIF3L PAICS ITPRID2 UBASH3B POLR1G RAB34 DHX37 PSMA2 CANX SNRPE PSMD6 EEF2 NOP14 PPP2R2A PPHLN1 PPP1CB PDCD11 PSIP1 MT-CO2 S100A4 POLR1E ALYREF TM9SF3 NME1 SLC2A1 PRPSAP1 TIMM23B PHB1 TRIM27 ITPR3 MACROH2A1 LEO1 UTP11 VPS4A CRIM1 ZNRD2 LMNB1 PTBP3 HIP1 RCN1 RARS1 CETN2 EIF3I RAD21 KGD4 CKAP4 RRP9 HNRNPA1 DDX17 DSG2 AARS1 SAMM50 MRPS26 CAT KHSRP SRSF6 PRNP RRP12 H2AZ1 FIP1L1 ABTB3 SLC1A5 SRSF5 RPL34 BLVRB ITGB5 SRSF9 UGDH LUZP1 PI4KA CMBL SET EIF4B AFG2A RTN4 ARAF RRP8 RPS20 EPRS1 ZNF326 RBM22 TXN ARPC3 SNRPA PTPRJ RPSA TXNDC12 PTRH2 RIPK1 ADNP SNTB2 RPS23 DPM1 NUP88 TALDO1 ARPC2 POLR2D AKT2 URB2 MYO5A ATP6V0D1 KIDINS220 PRMT5 CALD1 SYNM CSTB CD59 MISP THOC7 PRRC2C ERC1 H3-5 PFDN6 ROCK1 EGFR SSRP1 TNRC6B SRSF1 THOC3 TOP1 ACTG2 NUP37 HNRNPK RPL15 NAT10 EFHD2 CALU DSP PCMT1 RPL31 YTHDC1 SEC61A2 RPL13 CHCHD6 LSM14A TBCB RPL29 NUP210 SAP30BP EPN1 CTNNA1 RAI14 TFG SKP1 EIF2S3 FLOT1 RPL14 ELOB POLR1C SUN2 CAV2 ISY1 PGK1 NUP62 YBX1 ARPC1A PRPF19 RPL11 FHL2 PSMB6 SF3A3 ALDH1L1 WDR75 AZGP1 AP2A1 EHMT1 METAP1 FASTKD1 XPR1 POLR1B BCLAF1 SH3BP4 RPS19 H2AC6 WTAP EXOSC4 RCL1 NUP93 ZMYND8 HSPE1 YWHAB NDFIP1 CCT7 HCFC1 CELF1 TAF15 TRAM1 NDUFS1 TRIP6 C1QBP ACVR1B LAS1L PGAM5 DAPK1 AIMP1 TRIM32 PTPN1 LSM2 CFAP20 DDOST CPSF7 ABCF1 MRPL39 RPL22 HSD17B11 SFXN3 RAB11B DAZAP1 ADGRG6 RPL5 CLNS1A PPP1CC TMPO LIN7C ATP5F1B PWP2 SHARPIN MRPL12 RPL21 ANXA5 SUPT16H YY2 HMGA1 TRADD FUS CYB5B DDX41 FRYL CNOT9 ACTR3 DHX15 DDX10 SNRPB UCHL1 S100A6 ATP5PF NONO RELA NCBP2 RPL27 MYADM LIG3 CWC22 EWSR1 ERLIN2 EIF3B EDC4 CWC15 GAR1 PTPRF MID1 HSP90AA1 TXNRD1 SLC25A5 DIMT1 RAB39A ZNF830 CLTA LMO7 XRCC1 CAPZA2 GIGYF2 PTMA SARNP KCTD5
Column: pnas.2117175119.sd01.xlsx-Statistical_Evaluation-Unnamed_1

Genes (29): TRAF3 CYLD TRAF2 TRAF6 IKBKB TAB2 RIPK1 CHUK BIRC3 TAX1BP1 RBCK1 RNF31 TAB1 SPATA2 SHARPIN TNFAIP3 AZI2 TNF IKBKG TNIP1 TRAF1 TRADD TAB3 MAP3K7 TBK1 IKBKE TNFRSF1A WRNIP1 BIRC2
Column: pnas.2117175119.sd09.xlsx-Protein_Absolute_Amounts-Unnamed_1

Genes (27): TNFRSF1A TRADD IKBKG IKBKB SPATA2 AZI2 WRNIP1 IKBKE TRAF2 BIRC2 TAB1 TRAF1 CHUK RBCK1 TAX1BP1 TAB2 TRAF3 BIRC3 TBK1 RNF31 TAB3 TNIP1 CYLD TNFAIP3 TRAF6 RIPK1 SHARPIN
Column: pnas.2117175119.sd09.xlsx-Protein_Absolute_Amounts-Unnamed_2

Genes (29): SHARPIN TRAF1 AZI2 TAX1BP1 RBCK1 TAB3 TNFRSF1A TAB2 CYLD TNIP1 BIRC3 TRAF2 TRAF6 RNF31 MAP3K7 TRAF3 TNFAIP3 IKBKB IKBKE SPATA2 TRADD TAB1 IKBKG BIRC2 CHUK TANK TBK1 RIPK1 TNF
Column: pnas.2117175119.sd09.xlsx-IBAQ_Values-Unnamed_1

Genes (27): TRADD TNFAIP3 TANK TAB1 TRAF3 SPATA2 TRAF6 TAB2 TNFRSF1A RNF31 IKBKG SHARPIN IKBKE BIRC2 RBCK1 BIRC3 CYLD IKBKB TNIP1 RIPK1 TRAF1 TAB3 TAX1BP1 CHUK AZI2 TBK1 TRAF2
Column: pnas.2117175119.sd09.xlsx-IBAQ_Values-Unnamed_2

Genes (27): TNIP1 RBCK1 RNF31 WRNIP1 CHUK BIRC3 CYLD IKBKG SPATA2 UBASH3B RIPK1 TRAF1 TAB1 TRADD TBK1 TAX1BP1 BIRC2 TRAF2 IKBKE AZI2 TAB3 TRAF6 TAB2 TNFAIP3 SHARPIN IKBKB TRAF3
Column: pnas.2117175119.sd09.xlsx-Time_Profile-Protein_name

Paper: PMC9546619 (part 2 of 2)
